Paper: PMC10917210
Gene lists read by software from the paper's tables and supplementary files (Rummagene). Names were converted to human gene symbols, whatever the organism studied; row order is not kept.

Column: kyad003.nxml-Table_1-Unnamed_0
Genes (16): CD226, CTLA4, ICOS, KIR2DL2, KIR2DL4, KIR2DS1, KIR2DS2, KIR2DS4, KIR2DS5, KIR3DS1, KLRC1, KLRD1, KLRK1, NCR1, NCR3, TIGIT

Column: kyad003.nxml-Table_2-Unnamed_0
Genes (15): CD69, CD9, CTLA4, CXCR3, EOMES, IL7R, ITGA1, ITGAE, KIT, KLRD1, NCAM1, NCR1, NCR3, TBX21, TIGIT
